Paper: PMC11025498
Source: Rummagene, which extracts columns of genes from supplementary tables. Genes are given as human symbols even where the study used another organism, and not in the table's order.

Column: crc-24-0082-s01.pdf-0-HGNC_Gene_Symbol
Genes (30): ACAA2, FADS2, FABP1, HADHB, APOA5, ACSL5, SLC25A20, PPARA, PANK1, MT1A, VNN1, PPARGC1A, CPT2, CYP4A11, CPT1A, HADHA, PLIN1, CPT1B, HMGCS2, PDK4, CYP1A1, FABP4, FASN, FABP3, ACOX1, FGF21, FABP5, PPARD, ACSL3, ACAD8

Column: crc-24-0082-s03.pdf-0-Gene
Genes (6): SYT17, CFB, PVR, RORC, MAGEA12, APOE
